Gene lists read by software from the paper's tables and supplementary files (Rummagene). Names were converted to human gene symbols, whatever the organism studied; row order is not kept.

Genes (655): WDR12, ARL6IP4, RPL3, CMTM7, MRPL54, CNIH1, NDUFB7, RAB34, GPAA1, PRDX5, FTL, CDK4, HINT1, MRPL48, SNRPD2, DCPS, PTRH2, STIP1, COPE, ATIC, RPS25, RAC1, MIA, AP1S2, DDX39A, MTX1, RPLP1, H2AZ2, HIGD1A, PSMC2, ACY1, NDUFC2, PFDN5, NDUFA13, ECH1, IMPDH2, FOS, UQCRB, PDHB, RFXANK, RANBP1, MCM7, IDH3G, PPIA, WDR18, PA2G4, SRM, HSPA9, WDR54, PSMD4, RPL23, SRP19, PSMA1, RPS18, FAM162A, IMP3, SPCS2, UBA3, MRPL20, RPS19, ZNRD2, RPL8, RPS9, MRPL55, MT-ND4L, RPS26, SEC11C, RPL28, FAU, ARMC8, USE1, PSMC4, MRPL12, RPS17, PPP4C, FBXO7, UBL5, WIPI1, EEF1B2, ATP5PF, TBCB, FXYD5, DPM2, FST, RNASEH2A, EIF6, PAGE2, CYSTM1, TALDO1, HNRNPA2B1, COX5B, EIF5A, FABP5, CDKN3, HMGB1, CTSA, DGCR6L, RAB1A, OAF, AP2S1, ASAH1, PSMA7, PTBP1, ATP6V1E1, EEF1E1, RPS7, MKKS, MLANA, RACK1, RPS5, NDUFA9, UCN2, ETFB, NAA20, RBM8A, MACROH2A1, UQCR10, GPATCH4, RPL18A, CALR, RPL4, PPP1R14B, TPM3, THOC7, ATP5MF, ANXA1, PRMT2, POLR2F, LGALS3, EXOSC3, MARCKSL1, CCT5, CEP15, MYL6B, C19orf53, TSPO, MRPL40, NICOL1, PHB2, OTUB1, CAPZA2, CYCS, OAZ1, EMC4, BABAM1, EI24, XRCC5, LAMTOR5, IL13RA2, MRPL27, COMT, QPCT, NUDT21, BTF3, MARS1, DDT, HMGA1, NDUFB11, GNAS, HLA-DRA, ERGIC2, MRPS26, SDCBP, EEF1G, KRTCAP2, PHF19, COPS9, OLFM1, ATP5PD, IFI16, RPL36AL, MT-ND5, MOK, RAD23A, SLCO4A1, HAT1, RPL35A, WWTR1, TMEM258, PSMC3, GPX4, GUK1, ANXA5, MYG1, ATP5MC2, COX5A, FKBP1A, MAGEA12, SELENOH, SSNA1, HLA-DRB5, S100A4, MDH1, HADHB, RPS28, NARF, WDR83OS, TMCO1, RPL19, EIF1, FARSA, EIF2S1, OSTC, TUBA1B, NHP2, CALU, CDK2AP1, ATP5PO, VPS25, RAD51C, NDUFA6, BOLA2, HNRNPM, HDDC2, MAGEA4, TRAPPC4, UBA52, TOMM40, IL1RAP, GPX1, TMSB4X, ITGB1BP1, CCT8, HSPB1, FEN1, GNG5, CHMP2A, PRDX1, SYPL1, STOML2, S100A10, CLTC, MCFD2, ADRM1, PSMB4, ANAPC15, SNRPD3, MRPS34, TMED10, PABPC1, CCT3, MFSD12, EIF3K, WDR45, GSTK1, EBP, UPP1, TXNL4A, TUBB3, PSMD11, NONO, PKM, ARPC5, SNRPB, GPM6B, GGH, HSP90AA1, MT-CYB, CDC20, H2AZ1, BUB3, CD63, RPLP0, RPL18, EIF4A1, PSMD6, ORMDL1, CLTA, NOP10, RPSA, RHOA, ATP5MC1, MT2A, SSR2, TUBG1, SRSF7, RPL23A, CFL1, CALM1, HSPA8, ARL2, DAD1, NPC2, TUFM, SH3BGRL3, POLR2G, RHOBTB3, SLIRP, TIMMDC1, JKAMP, ST13, ATP5F1C, CSAG1, GRPEL1, BIRC7, GADD45GIP1, VAT1, EXOSC4, ACTN1, ALG8, HMGN2, RPS6, RPS14, ATP5MJ, TRMT112, RPL36, XRCC6, DTYMK, PLIN2, TMA7, METTL26, HLA-DMA, TRIM28, SSR3, MTLN, EIF3G, CCND1, MTFP1, PSMB3, PPP2R1A, RPL32, SRSF3, PDIA6, MRPL51, FTH1, NACA, ATP6V1G1, TPM1, TUBA1C, RPL13, NDUFB5, ATP1B3, CENPM, CHCHD10, RAB27A, PDLIM4, PRMT1, SNAI2, RPS3, DDX56, RPL15, RPL7A, GPNMB, CALD1, SSB, HDLBP, MRPL53, CD74, TAGLN2, SOAT1, SDHB, WDR74, RBX1, APOBEC3B, PAGE5, VDAC2, SCAMP3, MYH10, MRPL13, CYBA, ATOX1, NDUFB4, RPS11, ARPC2, ZNF511, PRAME, MIF, ASNS, TUBB4B, REEP5, DLD, P4HB, H3-3A, RPS23, NOP16, SRI, PDCD6, ATP5PB, SF3B4, ACP1, MT-CO2, RPL39, MRFAP1, PSMD7, MT-CO3, CDC37, RPL37, PFDN2, UBL7, ATP5F1B, AIP, SEM1, TYMS, MRPL15, DSTN, NDUFB3, CTSB, CAPG, RBM4, TM4SF19, CD59, RPL41, CT45A3, ILF2, LYPLA2, SMS, LGALS1, CDKN2A, CCNB1, JTB, PUF60, HLA-DRB1, RPL29, ARL6IP5, PRPF40A, POLE4, CST3, AKR1A1, CRIP2, RER1, COX4I1, RUVBL1, S100B, UBB, CD96, ATP6V0E1, GTSF1, HSPE1, CTSD, MAGEA3, TIMP1, CACYBP, HMGN1, MT-CO1, MTHFD2, NDUFAB1, NDUFB10, SON, EIF2B1, IFITM3, S100A16, MAD2L2, SLC25A6, NOSIP, RPL6, RNPS1, RPS21, RPL5, RAB11A, CMC2, KRT18, RPL34, VPS29, S100A2, UBXN1, NDUFB9, FIBP, MGST3, SELENOF, NDUFAF4, CIAO2B, TRAPPC2L, COA4, UBE2N, FBXO32, CTSC, ATP6V1F, HLA-DPA1, MYO10, TIMM50, RBMX, CAVIN3, PSMB7, HNRNPC, XAGE1B, MAD1L1, MT-ND1, RPL39L, UQCR11, RPS2, MDH2, HSPD1, LAMP2, PIH1D1, SF3B6, SSR1, TMEM208, MT-ATP6, XBP1, SNX3, C11orf98, RHEB, FN1, SNRPE, PMEL, JPT1, IFRD2, STUB1, HSD17B10, SARS1, ATP1A1, CKB, COTL1, MRPL47, PRNP, MRPS7, PON2, METTL5, ADIPOR1, PMP22, COPS8, MMADHC, MT-ND4, TINAGL1, RAB32, LMNA, NEDD8, TKT, POLDIP2, ARF1, PSMG1, DRG1, LSM4, VGF, UBE2S, RDX, SOD1, RPL10A, MAGEC2, MT-ND6, TECR, EXOSC5, MICOS10, RUVBL2, EIF4A3, MT-ND2, SRSF2, SSR4, BANF1, RPL14, EMP2, RPLP2, ACTB, IGFBP6, RPL13A, COA3, ATP6V0B, SAT1, MYL6, ENO1, EIF3E, CD58, SUMO2, RPS10, GPRC5A, RPN2, TOMM20, PPIB, RNASEK, TPM2, ARPC1B, LY6E, LAMTOR1, COX7A2L, RPS15A, CCDC124, MAGEA6, EID1, FAM32A, RPL36A, S100A13, AP1M1, TOMM6, STX10, PSMD8, AHSA1, CHCHD6, NDUFB2, ATP5ME, SAR1B, HLA-B, NDUFS8, RTCB, PSMA3, ALDH1A3, UBXN4, ANXA2, GDF15, MRPL28, S100A6, NME2, TNFRSF14, RPL27A, ERCC1, CSTB, ZNF706, NUBP2, PFN1, C1QBP, COX6C, ISG20, CD99, SEPTIN7, TXN2, DBI, HNRNPA1, PLK1, PRDX2, SKP1, PARP1, MRPS24, EIF3D, CHCHD2, SIGMAR1, MT-ND3, SRP14, ATP5MC3, CAPN3, MT1X, CCT2, UXT, RPS24, TRIR, RPS8, CTNNA1, PDIA3, EIF3I, TBC1D7, EBNA1BP2, GYPC, STK25, CNPY2, CHURC1, FHL2, MITF, PSAP, NBPF14, YWHAZ, RPL35, XAGE1A, TOMM5, PRDX6, NDUFS2, MTAP, SKIC8, VKORC1, ELOF1, PPP1CA, DDX49, COX7C, MICOS13, RPS4X, RPS29, ZC3H15, GSTO1
Column: pcbi.1013090.s008.xlsx-Sheet1-ID

Paper: PMC12184895
